Gene lists read by software from the paper's tables and supplementary files (Rummagene). Names were converted to human gene symbols, whatever the organism studied; row order is not kept.

Genes (20): ALK ARID1A ARID1B ARID2 ATM ATP6AP1 ATP6V1B2 ATXN1 ATXN7L1 B2M BCL10 BCL11A BCL11B BCL2 BCL6 BIRC3 BRAF BTG1 BTG2 CARD11
Column: 41375_2019_380_MOESM2_ESM.xlsx-S2_Bait-Supplemental_Table_S2_Genes_analyzed_in_targeted-capture_sequencing
Caption: study according to the protocols approved by the Institutional Review Boards (IRB, Supplemental Table **S1**)  Supplemental tables

Genes (19): CBLB CCND1 CCND3 CCR4 CCR7 CD28 CD58 CD70 CD79A CD79B CDK4 CDK6 CDKN1B CDKN2A CDKN2B CDKN2C CEBPA CIITA CREBBP
Column: 41375_2019_380_MOESM2_ESM.xlsx-S2_Bait-Unnamed_1
Caption: study according to the protocols approved by the Institutional Review Boards (IRB, Supplemental Table **S1**)  Supplemental tables

Genes (20): CSNK1A1 CSNK2A1 CSNK2B CTCF CXCR4 DDX3X DNMT3A DTX1 EBF1 EP300 EPHA7 ETV6 EZH2 FAS FOXO1 FOXP1 FYN GATA3 GNA13 GPR183
Column: 41375_2019_380_MOESM2_ESM.xlsx-S2_Bait-Unnamed_2
Caption: study according to the protocols approved by the Institutional Review Boards (IRB, Supplemental Table **S1**)  Supplemental tables

Genes (20): HLA-A HLA-B HLA-C HNRNPA2B1 ID3 IDH2 IKBKB IKZF2 IRF2BP2 IRF4 IRF8 ITPKB JAK2 JAK3 KDM6A KLF2 KLHL14 KMT2C KMT2D MALT1
Column: 41375_2019_380_MOESM2_ESM.xlsx-S2_Bait-Unnamed_3
Caption: study according to the protocols approved by the Institutional Review Boards (IRB, Supplemental Table **S1**)  Supplemental tables

Genes (19): MEF2B MYC MYD88 NCOR1 NFKB2 NFKBIA NFKBIE NOTCH1 NOTCH2 OSBPL10 PAX5 PDCD1 PDE7B PIK3CD PIK3R1 PIM1 PLCG1 POT1 PRDM1
Column: 41375_2019_380_MOESM2_ESM.xlsx-S2_Bait-Unnamed_4
Caption: study according to the protocols approved by the Institutional Review Boards (IRB, Supplemental Table **S1**)  Supplemental tables

Genes (20): PRKCB PRKCQ PTEN PTPN1 PTPRC RB1 REL RELA RHOA RHOH RRAGC S1PR1 SETD1B SETD2 SGK1 SKI SMARCA4 SOCS1 SPEN STAT3
Column: 41375_2019_380_MOESM2_ESM.xlsx-S2_Bait-Unnamed_5
Caption: study according to the protocols approved by the Institutional Review Boards (IRB, Supplemental Table **S1**)  Supplemental tables

Genes (20): STAT5B STAT6 SYK TBL1XR1 TCF3 TET2 TNFAIP3 TNFRSF14 TNFRSF1B TP53 TP73 TRAF2 TRAF3 TRAF5 UBR5 VAV1 YTHDF2 ZEB1 ZFP36L2 ZNF638
Column: 41375_2019_380_MOESM2_ESM.xlsx-S2_Bait-Unnamed_6
Caption: study according to the protocols approved by the Institutional Review Boards (IRB, Supplemental Table **S1**)  Supplemental tables

Genes (28): B2M BCL2 BCL6 CARD11 CD58 CD79B CDKN2A CIITA CREBBP DNMT3A EP300 EZH2 FAS GNA13 HLA-A HLA-B HLA-C KMT2D MEF2B MYC MYD88 PRDM1 RHOA TBL1XR1 TET2 TNFAIP3 TNFRSF14 TP53
Column: 41375_2019_380_MOESM2_ESM.xlsx-S9_Mut_DLBCL-Unnamed_7
Caption: study according to the protocols approved by the Institutional Review Boards (IRB, Supplemental Table **S1**)  Supplemental tables

Genes (14): B2M BCL6 CIITA CREBBP EIF4A2 HLA-A HLA-B HLA-C HNRNPC HSP90AA1 IGLL5 RCC1 RFTN1 TP53
Column: 41375_2019_380_MOESM2_ESM.xlsx-S10_SV_DLBCL-Unnamed_5
Caption: study according to the protocols approved by the Institutional Review Boards (IRB, Supplemental Table **S1**)  Supplemental tables

Genes (9): B2M BCL2 BCL6 CIITA CREBBP HLA-A HLA-B MYC TP53
Column: 41375_2019_380_MOESM2_ESM.xlsx-S10_SV_DLBCL-Unnamed_9
Caption: study according to the protocols approved by the Institutional Review Boards (IRB, Supplemental Table **S1**)  Supplemental tables

Genes (26): ARID1A B2M BCL6 CARD11 CD58 CD79B CDKN2A CREBBP EP300 EZH2 FAS HLA-A HLA-B HLA-C KMT2C KMT2D MYC MYD88 NOTCH2 PRDM1 SETD1B STAT3 TET2 TNFAIP3 TNFRSF14 TP53
Column: 41375_2019_380_MOESM2_ESM.xlsx-S11_CNA_DLBCL-Unnamed_7
Caption: study according to the protocols approved by the Institutional Review Boards (IRB, Supplemental Table **S1**)  Supplemental tables

Paper: PMC6755969
